Paper: PMC10062691
Source: Rummagene, which extracts columns of genes from supplementary tables. Genes are given as human symbols even where the study used another organism, and not in the table's order.

Column: 10787_2023_Article_1136.nxml--Name
Caption: Chemokines are small (7–**1**)  Characteristics of chemokines and chemokine receptorsXCR1CCR8CCR2CCR1, 5CCR1, 3, 5CCR1CCR1, 2, 3, 5CCR1, 2b, 5CCR3, 5CCR2, 3, 5unknownCCR1, 3CCR1, 2, 5, 8CCR4, 8PITPNM3CCR7CCR6CCR4CCR1, FPRL-1CCR3CCR9CCR10CXCR2CXCR3bCXCR1, 2CXCR3CXCR4, 7CXCR5CXCR6CX3CR1
Genes (41): CCL1, CCL11, CCL13, CCL15, CCL16, CCL17, CCL18, CCL19, CCL2, CCL20, CCL21, CCL22, CCL23, CCL24, CCL25, CCL26, CCL27, CCL28, CCL3, CCL4, CCL5, CCL7, CCL8, CX3CL1, CXCL1, CXCL10, CXCL11, CXCL12, CXCL13, CXCL14, CXCL16, CXCL2, CXCL3, CXCL5, CXCL6, CXCL8, CXCL9, PF4, PPBP, XCL1, XCL2

Column: 10787_2023_Article_1136.nxml--Receptor
Genes (16): CCR1, CCR10, CCR2, CCR3, CCR4, CCR6, CCR7, CCR8, CCR9, CX3CR1, CXCR2, CXCR3, CXCR5, CXCR6, PITPNM3, XCR1
